Paper: PMC8142702
Source: Rummagene, which extracts columns of genes from supplementary tables. Genes are given as human symbols even where the study used another organism, and not in the table's order.

Column: iovs-62-6-20.nxml--Donor_Identifier
Caption: obtained from enucleated eyes donated for cornea transplantation. Data of donors are summarized in **Table 1**  Data for the Human Retina Donors Used in the StudyC1C2C3C4C5C6C7C8Dm1Dm2Dm3
Genes (6): C2, C3, C4A, C5, C6, C7
